Paper: PMC12215559
Gene lists read by software from the paper's tables and supplementary files (Rummagene). Names were converted to human gene symbols, whatever the organism studied; row order is not kept.

Column: OncolRes-33-60063.nxml-Table_1-Target
Genes (7): NT5E, MT-CO2, IDO1, PDE5A, XPO1, ARG1, STAT3
